Paper: PMC12722440
Gene lists read by software from the paper's tables and supplementary files (Rummagene). Names were converted to human gene symbols, whatever the organism studied; row order is not kept.

Column: 10753_2025_2305_MOESM2_ESM.xlsx-Supplementary_Table_2-Unnamed_1
Genes (557): A1BG, AARS1, ABCB6, ABHD12, ABRAXAS2, ACAP1, ACAT2, ACLY, ACP1, ACTN1, ACTR1A, ACTR1B, ACTR3, ADD1, ADK, ADSL, ADSS2, AFG3L2, AGFG1, AGL, AGO2, AHSG, AIMP1, AK1, AKAP8L, AKR7A2, AKTIP, ALDOA, ALDOC, ALG1, ALOX12, ALOX15, AMPD2, ANKFY1, AP1B1, AP2A2, APAF1, APBB1IP, APEH, APEX1, APIP, APOC1, APOD, APOE, APP, APPL1, APRT, AQP1, ARF4, ARFIP1, ARG1, ARHGEF1, ARHGEF2, ARPC3, ARRDC1, ATIC, ATP5F1C, ATP6V1B2, ATP6V1E1, ATP6V1G1, ATXN3, BACH1, BASP1, BAX, BLOC1S5, BLVRA, BLVRB, BMX, BOLA2B, BORCS6, BORCS8, BPGM, BRI3BP, BROX, C19orf38, C1QB, C1QC, C1orf162, C3, C4BPA, CA1, CA2, CAB39, CAD, CALCOCO2, CALM1, CALML5, CANT1, CARHSP1, CARM1, CARS1, CASP1, CASS4, CAVIN2, CBR1, CCDC22, CCT3, CCT5, CCT6A, CD44, CD59, CD9, CDA, CDC42, CDV3, CEBPB, CHMP1A, CHMP2A, CHMP4B, CLC, CLEC16A, CLPB, CLU, CMPK1, CNN2, CNRIP1, COA3, COMMD10, COMTD1, COPB1, CORO1A, CORO7-PAM16, CPS1, CRELD2, CRLF3, CRP, CSF2RB, CSGALNACT2, CSK, CSTA, CTSC, CUTC, CYBC1, DCTN3, DCTN6, DDI2, DDX23, DEK, DHRS4, DNAJB1, DNAJB12, DNM1L, DNPEP, DOCK5, DPP3, DPYSL2, DSG1, DSP, DSTN, DYNC1LI2, ECHS1, EEA1, EEF1D, EIF3H, EIF5A, EMILIN1, ENO1, ENSA, EPPK1, EPS15, EPS15L1, ERAP1, ERBIN, ERMAP, ESAM, F13A1, FAAH, FARSB, FASN, FCGR1A, FCGR3A, FCGR3B, FCGRT, FCHO1, FERMT3, FGR, FLG2, FLNA, FMNL1, FN3K, FN3KRP, FNTA, FOLR3, FTL, FUBP3, FYB1, GAA, GABARAP, GAK, GAPDH, GART, GATD1, GBE1, GBF1, GCLM, GDI1, GFUS, GGCT, GHITM, GIT2, GLO1, GLOD4, GLUL, GMPPA, GNAZ, GNPDA1, GPD2, GPI, GPX1, GPX4, GRHPR, GRK6, GSS, GSTO1, GUK1, GYG1, GYPA, H1-10, H4C8, H4C9, HAGH, HARS1, HBA2, HBB, HDHD5, HEATR5B, HEBP1, HEBP2, HIGD1A, HK3, HLA-DPB1, HLA-DRB5, HMBS, HMGB1, HMGB2, HNRNPL, HPRT1, HPX, HRG, HSD17B11, HSDL2, HSH2D, HSPB1, ICAM4, IFI44, IGF2BP2, IGL, IL17RA, IMPDH2, INPPL1, IST1, ITGA2, ITGA2B, ITGA6, JCHAIN, KBTBD11, KLC4, KRT14, KRT16, KRT6A, KRT6C, KRT8, LAMTOR1, LAMTOR2, LAMTOR4, LANCL1, LASP1, LCN1, LDHA, LDHB, LGALS1, LGALSL, LIMK2, LMNB1, LMTK1, LMTK2, LOC102724023, LOXL1, LPIN2, LSM2, LSM6, LSM7, LST1, LXN, LYN, MAN2A1, MAP2K1, MAP2K3, MAPK1, MAPK1IP1L, MARCKS, MARCKSL1, MAVS, MBLAC2, MBP, MCU, MEN1, MIA2, MIA3, MKKS, MNT, MOB2, MON1B, MTAP, MTHFD1, MTMR1, MTMR14, MYCBP2, MYH10, NADSYN1, NAGK, NAMPT, NDUFB7, NDUFB8, NDUFC2, NECAP2, NEK9, NHSL2, NIT2, NRBF2, NRGN, NT5C3A, NUDT5, NUMB, NUP133, NUP160, NUP205, NUP98, OLFM4, OLR1, ORM1, OSBPL2, OSTF1, OTULIN, OTULINL, PARK7, PARVG, PBDC1, PCMT1, PCYOX1L, PDLIM7, PDP1, PDXK, PEF1, PFAS, PFKP, PGD, PGLS, PGM2, PICALM, PIGBOS1, PITPNA, PITPNB, PKM, PLAA, PLD3, PLEC, PLG, PLS3, PNP, PNPLA6, POLR2E, PON1, PPIF, PPP6R3, PRDX6, PRG3, PRMT5, PROS1, PRPS1, PRPS2, PSEN1, PSMC1, PSMC2, PSMC4, PSMC5, PSMD1, PSMD12, PSMD2, PSMD5, PSMD6, PSMD8, PSMF1, PSTPIP1, PSTPIP2, PTPA, PTPN12, PYCARD, PYGB, PYGL, QARS1, QDPR, QSOX1, RAB24, RAB26, RAB27B, RAB32, RAB44, RAB6A, RAB6D, RAB9A, RABEP1, RABL6, RACK1, RAF1, RALGAPB, RAP1GAP2, RARS1, RASA1, RASAL3, REEP5, RGS19, RIC8A, RMDN1, RNH1, RNPEP, RPIA, RPL10, RPL27, RPL27A, RPL3, RPL31, RPL6, RPL9, RPS13, RPS15A, RPS20, RPS4X, RPS8, RPS9, RPSA2, RRAGC, RSAD2, RSBN1L, RSU1, S100A11, S100A7, S100P, SCAMP1, SCAP, SCFD1, SCYL2, SEC22B, SEC23A, SEC24C, SELENBP1, SERPINA1, SERPINB1, SERPINB10, SERPINB9, SERPINE2, SH3BGRL, SIGLEC14, SIGLEC5, SKIC2, SLC14A1, SLC25A10, SLC25A20, SLC27A3, SLC4A1AP, SMC3, SMS, SOD1, SP1, SPN, SPTAN1, SQSTM1, SRGN, SRRM1, SRSF2, SRSF4, SRSF5, SSH3, STARD3, STAT5B, STAT6, STBD1, STRAP, STXBP2, SUMO2, SUMO3, SUPT6H, SVIL, SYNE1, SYNE2, SYNGR1, TAGLN2, TALDO1, TANK, TBK1, TCN1, TCP1, TFG, TGM2, THG1L, THYN1, TIMM9, TKFC, TKT, TMED10, TMEM11, TMEM192, TMEM50B, TMPO, TMT1B, TNFAIP2, TNFAIP6, TNPO3, TP53I3, TPP2, TRAPPC1, TRAPPC11, TRAPPC3, TRAPPC9, TRIM25, TSN, TSNAX, TTC8, TTR, TWF2, UBA1, UBA5, UBA7, UBC, UBE2L3, UBE2M, UBE2N, UBE2V1, UBE2V2, UCHL3, UFC1, UGP2, UPF1, USP14, USP5, VAC14, VAPA, VASP, VAT1, VCL, VCP, VDAC2, VPS13A, VPS13C, VPS26B, VTA1, VTI1B, WARS1, WDFY1, WDR91, WIPF1, XPOT, YKT6, ZFR, ZNF549, ZNF787, ZYX

Column: 10753_2025_2305_MOESM2_ESM.xlsx-Supplementary_Table_3-Unnamed_1
Genes (1936): A1BG, A2M, AAAS, AARS1, ABCA13, ABCB10, ABCF1, ABHD16A, ABHD17A, ABHD17B, ABR, ABRAXAS2, ACAA2, ACAD9, ACADM, ACADS, ACADVL, ACAP1, ACAP2, ACAT1, ACBD3, ACIN1, ACLY, ACO1, ACO2, ACOT13, ACOT2, ACOT9, ACP1, ACP2, ACSL4, ACSS1, ACTL6A, ACTN1, ACTR1A, ACTR3, ADA2, ADAM19, ADAMTS13, ADAR, ADD2, ADGRE2, ADH5, ADRM1, ADSL, ADSS2, AFM, AFP, AGL, AGO2, AGPAT1, AGPAT3, AGPS, AHCTF1, AHCYL1, AHNAK, AHSG, AIFM1, AK2, AKAP13, AKAP17A, AKAP8L, AKR7A2, ALAD, ALB, ALDH1A1, ALDH2, ALDH4A1, ALDH6A1, ALDH9A1, ALDOB, ALG1, ALG11, ALG5, ALG9, ALOX12, ALOX5, ALPL, ALYREF, AMACR, AMPD3, ANK1, ANKFY1, ANKRD13A, ANKRD44, ANO10, ANO6, ANP32A, ANP32B, ANP32E, ANXA2, AOAH, AOC3, AP1B1, AP1G1, AP1M1, AP1S2, AP2A1, AP2A2, AP2B1, AP2M1, AP2S1, AP3B1, AP3D1, AP3S1, APAF1, APBB1IP, APCS, APEH, APH1A, APH1B, API5, APOA1, APOB, APOBR, APOC1, APOC3, APOD, APOE, APOH, APOL2, APOOL, APPL1, APRT, AQP1, AQR, ARAF, ARAP1, ARCN1, ARF3, ARF4, ARHGAP1, ARHGAP15, ARHGAP18, ARHGAP25, ARHGAP26, ARHGAP30, ARHGAP4, ARHGAP45, ARHGAP9, ARHGDIA, ARHGDIB, ARHGEF1, ARHGEF2, ARHGEF6, ARHGEF7, ARID1A, ARL1, ARL6IP5, ARPC1B, ARPC5, ARPC5L, ARR3, ARSA, ARSB, ASAH1, ASAP1, ASL, ASRGL1, ATAD3A, ATG3, ATG7, ATM, ATP11A, ATP11B, ATP13A1, ATP1B3, ATP2A2, ATP2B1, ATP2B4, ATP2C1, ATP5F1C, ATP5F1E, ATP5ME, ATP5MF, ATP5MK, ATP6V1C1, ATP6V1E1, ATP6V1F, ATP8B4, AZU1, B4GAT1, BABAM1, BACH1, BAG1, BAG6, BANF1, BASP1, BAX, BAZ1B, BCAM, BCAS2, BCAT2, BCL7C, BCLAF1, BCR, BDH1, BECN1, BHMT, BICD2, BID, BIN2, BIRC6, BLOC1S3, BLVRB, BNIP2, BOLA2B, BRCC3, BRD3, BRD4, BRI3BP, BRK1, BROX, BSG, BST2, BTK, BTN2A1, BUB3, BZW1, BZW2, C11orf58, C19orf38, C1RL, C1orf162, C2CD5, C3, C4A, C5, C6orf120, C8B, C9, CA1, CAB39, CACNA2D1, CACYBP, CAD, CADM1, CALCOCO2, CALML5, CALR, CALU, CAMK2G, CAMKK2, CAND1, CANT1, CAPG, CAPN2, CAPRIN1, CAPZB, CARHSP1, CARM1, CARS1, CARS2, CASP14, CASP3, CASP8, CASS4, CAST, CAVIN2, CBL, CBX1, CBX3, CCAR1, CCDC22, CCDC88B, CCDC91, CCDC93, CCM2, CCN2, CCNDBP1, CCT5, CCT6A, CCZ1, CD101, CD109, CD14, CD151, CD177, CD200R1, CD300A, CD300LF, CD33, CD36, CD37, CD38, CD46, CD48, CD53, CD55, CD82, CD93, CD99, CDA, CDC37, CDC50A, CDH13, CDH5, CDK11B, CDK5RAP3, CDKN2AIP, CEACAM1, CEBPE, CEMIP2, CEP97, CEPT1, CERS2, CERT1, CES1, CGAS, CHCHD3, CHCHD4, CHD4, CHID1, CHIT1, CHMP1A, CHMP2A, CHMP3, CHMP4B, CHMP6, CHUK, CIAO1, CIB1, CLCC1, CLCN7, CLEC1B, CLEC3B, CLINT1, CLIP1, CLPP, CLTA, CLTB, CLU, CMC1, CMIP, CMPK1, CMTM5, CNDP2, CNN2, CNOT1, CNP, CNPY3, CNTN1, COA3, COA6, COL10A1, COL11A1, COL1A1, COL2A1, COL3A1, COL5A1, COL5A2, COL6A1, COL6A3, COLEC12, COLGALT1, COMMD1, COMMD8, COMP, COMT, COMTD1, COPB1, COPE, COPG1, COPG2, COPS2, COPS3, COPS4, COPS5, COPS6, COPS8, COPZ1, COQ9, CORO1B, CORO1C, CORO7-PAM16, COX17, COX6B1, COX7A2L, CP, CPOX, CPQ, CPSF1, CPSF3, CPSF6, CPSF7, CPT1A, CPT2, CRACR2A, CRAT, CRISP3, CRKL, CRLF3, CRNKL1, CRP, CRYBG1, CS, CSDE1, CSE1L, CSF2RA, CSGALNACT2, CSK, CSNK2B, CST3, CST7, CSTF3, CTBP1, CTBP2, CTNNBL1, CTPS1, CTPS2, CTSD, CUL1, CUL2, CUL3, CUL4A, CUL4B, CUL5, CYB561D2, CYB5B, CYB5R1, CYB5R3, CYC1, CYCS, CYFIP1, CYFIP2, CYRIB, CYTH1, CYTH4, CZIB, DAGLB, DARS1, DARS2, DAZAP1, DBR1, DCD, DCTN1, DCTN2, DCTN4, DCTN5, DCTN6, DCXR, DDB1, DDI2, DDX1, DDX17, DDX19B, DDX21, DDX39B, DDX3X, DDX3Y, DDX42, DDX46, DDX50, DDX6, DECR1, DEF6, DEFA1, DEK, DENND10, DENND3, DENND4B, DENR, DERL1, DGAT1, DGKA, DGLUCY, DGUOK, DHRS1, DHRS4, DHRS7B, DHX15, DHX9, DIAPH1, DIAPH2, DKC1, DLAT, DLST, DMTN, DNAJA1, DNAJA2, DNAJA4, DNAJB1, DNAJB11, DNAJB12, DNAJB6, DNAJC3, DNAJC9, DNASE2, DNM1L, DNPEP, DOCK11, DOCK5, DOCK8, DOCK9, DOK3, DOP1B, DPAGT1, DPEP2, DPF2, DPM3, DPP3, DPP7, DPYSL2, DR1, DRAP1, DSTN, DTNBP1, DTX3L, DTYMK, DUT, DYNC1H1, DYNC1I2, DYNC1LI1, ECE1, ECH1, ECHDC1, ECHS1, ECI1, EEF1B2, EEF1E1, EEF1G, EHD1, EHD2, EHD3, EIF1AY, EIF1B, EIF2AK2, EIF2S1, EIF2S2, EIF2S3, EIF3A, EIF3B, EIF3CL, EIF3D, EIF3E, EIF3I, EIF3J, EIF4A1, EIF4A2, EIF4A3, EIF4B, EIF4G1, EIF4G2, EIF5, EIF5A, EIF5B, EIF6, EIPR1, ELAVL1, ELMO1, ELMO2, ELMOD2, ELOB, ELOC, EMB, EMC1, EMC2, EMC3, EMC7, EMILIN1, EML2, EML4, ENDOD1, ENTPD1, EPHX1, EPPK1, EPRS1, EPS15, EPS15L1, ERBIN, ERGIC1, ERGIC3, ERMP1, ERO1A, ERP44, ESD, ESYT1, ESYT2, ETF1, ETFA, ETFB, ETFDH, ETHE1, EVI2B, EWSR1, EXOC1, EXOC2, EXOC3, EXOC4, EXOC6, EXOC7, EXOC8, EXOSC4, EXOSC6, EZR, F10, F11, F11R, F13A1, F2, F5, FAF2, FAH, FAM107B, FAM120A, FARSA, FAU, FBL, FBLN1, FBXO6, FCER1G, FCGR2A, FDPS, FEN1, FES, FFAR2, FGA, FGD3, FGFR1OP2, FGG, FGL2, FGR, FIS1, FKBP5, FKBP8, FLG2, FLII, FLNA, FMOD, FN1, FNBP1, FPR1, FRYL, FTH1, FUBP1, FUCA1, FUCA2, FXN, FYB1, G3BP1, GABARAPL2, GABPA, GALC, GALK1, GALNS, GALNT1, GALNT2, GALNT7, GANAB, GAPDH, GAPVD1, GAR1, GARS1, GBA1, GBE1, GBF1, GET3, GFPT1, GGT1, GHITM, GIMAP4, GIT2, GLA, GLB1, GLG1, GLIPR2, GLRX5, GLUD1, GLUD2, GLYR1, GMFG, GMPPA, GMPPB, GMPR, GNA13, GNA15, GNAZ, GNG5, GNPAT, GOLGA2, GOLGA7, GOLM1, GOLM2, GOLT1B, GOT1, GOT2, GP1BA, GP1BB, GP5, GP9, GPAT3, GPD2, GPR84, GPS1, GPX1, GPX3, GRB2, GRHPR, GRK2, GRN, GRPEL1, GSN, GSPT1, GSTM1, GSTO1, GTPBP1, GUK1, GZMA, GZMK, H1-10, H1-2, H1-3, H1-4, H1-5, H4C8, H4C9, H6PD, HACD3, HACL2, HADHA, HBG1, HBG2, HCLS1, HDAC6, HDGF, HDGFL2, HEBP1, HEBP2, HECTD3, HERC4, HEXA, HGFAC, HGS, HGSNAT, HIBADH, HIBCH, HINT2, HIP1, HK1, HK2, HK3, HLA-A, HLA-C, HLA-F, HMGB2, HMGB3, HMGCL, HMOX2, HNRNPA0, HNRNPA2B1, HNRNPA3, HNRNPD, HNRNPDL, HNRNPF, HNRNPH3, HNRNPK, HNRNPL, HNRNPM, HNRNPU, HNRNPUL1, HNRNPUL2, HOOK3, HPCAL1, HPD, HPRT1, HPSE, HSD17B10, HSD17B11, HSD17B4, HSDL2, HSP90AA1, HSP90AB1, HSPA4, HSPD1, HSPE1, HSPE1-MOB4, HSPG2, HTATIP2, HTRA2, HUWE1, HYOU1, IARS1, IARS2, IBA57, IDH2, IDH3A, IDH3B, IDS, IFI16, IFI35, IFI44, IFIT1, IFIT2, IFIT3, IFITM1, IFITM2, IFNGR1, IGF2R, IGFBP2, IGFBP3, IGL, IKBKB, IKBKG, IL16, IL17RA, IL18, IL18R1, ILF2, ILF3, IMMT, IMPA1, IMPDH1, INPP5D, INPPL1, IPCEF1, IPO5, IPO7, IQGAP1, IRAG2, ISG15, IST1, ITFG1, ITGA2B, ITGA5, ITGA6, ITGA9, ITGAL, ITGB3, ITIH1, ITIH2, ITM2B, ITPR2, ITPRIP, IVD, JAGN1, JAK1, JAML, JHY, KARS1, KCTD12, KGD4, KHDRBS1, KHSRP, KIF2A, KIF5B, KLC1, KPNA1, KPNA3, KPNA4, KPNA6, KPNB1, KRAS, KRT5, KRT6A, KRT6B, KRT6C, KRT78, KRT8, KRT9, KYAT3, LACTB, LAIR1, LAMTOR1, LAMTOR3, LAMTOR5, LAP3, LARS1, LAS1L, LCAT, LCLAT1, LCN1, LCP2, LDAH, LECT2, LEMD3, LETM1, LGALS3, LGALS3BP, LGALS9, LGALSL, LILRA2, LILRA3, LILRA5, LILRA6, LILRB3, LMAN2L, LMNA, LMNB1, LNPEP, LOC102724023, LOC107987425, LONP1, LOXL1, LPCAT1, LPCAT3, LPGAT1, LPIN2, LRBA, LRG1, LRP1, LRPPRC, LRRC47, LRRC57, LRRFIP1, LRRFIP2, LSM2, LSM3, LSM4, LSM6, LSM8, LSP1, LST1, LTBP1, LUC7L2, LUM, LY75, LYN, LYPLA1, LYPLAL1, LYRM4, LYST, LZIC, M6PR, MACROH2A1, MAEA, MAFG, MAGOHB, MAN1A1, MAN2B2, MANBA, MANF, MAOB, MAP1S, MAP2K1, MAP2K2, MAP2K3, MAP4K4, MAPK1, MAPK14, MAPKAPK3, MAPRE1, MAPRE2, MARCKS, MARCKSL1, MAST3, MAST4, MATR3, MBD2, MBNL1, MBOAT2, MCCC2, MCEE, MCFD2, MCTS1, MCU, MDH2, ME2, MEFV, MEGF9, MELTF, MEN1, MESD, METAP2, MFN2, MGAT1, MGLL, MGST3, MIA2, MICAL1, MICU1, MICU2, MIEN1, MIER1, MINDY1, MIOS, MIX23, MLEC, MMAB, MME, MMP2, MMRN1, MNDA, MNT, MOB1B, MON2, MORC3, MPC2, MPIG6B, MPP1, MRE11, MROH1, MSN, MSRB3, MST1, MTA2, MTARC1, MTCH2, MTDH, MTHFD1, MTMR3, MTX2, MX1, MX2, MYCBP, MYCBP2, MYDGF, MYL12A, MYL9, MYLK, MYO1F, MYO5A, MYO9B, N4BP1, NAA10, NAA15, NADK, NADK2, NAGA, NAGK, NAMPT, NANS, NAP1L1, NAP1L4, NAPG, NAPRT, NARS1, NBEAL2, NCALD, NCBP1, NCEH1, NCF2, NCF4, NCKAP1L, NCLN, NDUFA10, NDUFA11, NDUFA12, NDUFA5, NDUFA6, NDUFA8, NDUFA9, NDUFB1, NDUFB11, NDUFB4, NDUFB5, NDUFB6, NDUFB8, NDUFB9, NDUFC2, NDUFS2, NDUFS5, NDUFS7, NDUFS8, NDUFV1, NECAP2, NEDD4, NEK9, NELFB, NENF, NFAM1, NFKB1, NFKB2, NHERF1, NHLRC3, NID1, NIPSNAP2, NIT2, NLRC4, NLRX1, NMI, NMNAT1, NNT, NOMO3, NONO, NOP10, NOP56, NOP58, NPC2, NPEPPS, NPLOC4, NPM1, NPTN, NQO2, NRAS, NRBF2, NRBP1, NRDC, NRM, NSDHL, NSFL1C, NSUN2, NT5C2, NT5DC3, NUCB2, NUCKS1, NUCLEOLIN, NUDC, NUDT19, NUDT21, NUDT4, NUDT5, NUMA1, NUMB, NUP107, NUP153, NUP155, NUP205, NUP210, NUP214, NUP35, NUP43, NUP50, NUP54, NUP62, NUP88, NUP98, OAS2, OCIAD1, ODAD1, ODF2, OGA, OGDH, OGFR, OGT, OLA1, OLFML3, OPA1, ORMDL2, OSBP, OSBPL8, OSBPL9, OSGEP, OSTF1, OSTM1, OTUB1, OXCT1, OXR1, OXSM, OXSR1, P2RX1, P2RY13, P4HB, PA2G4, PABPC1, PABPC4, PACSIN2, PAFAH1B1, PAK1, PAK2, PARK7, PARP10, PARP4, PARP9, PARVG, PBDC1, PBXIP1, PCBD2, PCNA, PCYOX1, PCYT1A, PDCD10, PDCD4, PDCD6, PDHB, PDHX, PDIA4, PDIA5, PDK2, PDK3, PDLIM1, PDLIM7, PDP1, PDS5A, PDS5B, PDXK, PEAK3, PEBP1, PECR, PEF1, PELO, PEX11B, PFDN1, PFDN2, PFDN6, PFKFB2, PFKFB4, PFKL, PFKP, PGAM5, PGLS, PGLYRP2, PGM2, PHGDH, PHKA2, PHKB, PHKG2, PI4KA, PICALM, PIGBOS1, PIGK, PIGS, PIGT, PIK3AP1, PIK3CG, PILRA, PIP4K2B, PIP4K2C, PITHD1, PITRM1, PKN1, PLA2G4A, PLAUR, PLCB2, PLCG2, PLD1, PLD3, PLEC, PLEK, PLEKHF1, PLEKHO2, PLG, PLGRKT, PLIN3, PLOD1, PLTP, PLXDC2, PLXNC1, PMPCB, PNN, POFUT1, POGZ, POLR2A, POLR2B, POLR2E, POLR2H, POLR2J3, POSTN, PPA1, PPA2, PPIF, PPIL1, PPIP5K2, PPM1A, PPM1B, PPM1F, PPM1G, PPME1, PPP1CA, PPP1CB, PPP1CC, PPP1R11, PPP1R12A, PPP1R12C, PPP1R7, PPP1R9B, PPP2R1A, PPP2R2A, PPP2R5A, PPP2R5E, PPP3CA, PPP4R1, PPP4R2, PPP6C, PPP6R1, PPP6R3, PPT1, PRAF2, PRDX1, PRDX3, PREB, PRF1, PRG2, PRG3, PRG4, PRKACA, PRKAG1, PRKAR1A, PRKAR2A, PRKCA, PRKCB, PRKCD, PRKD2, PRKDC, PRMT5, PROS1, PRPF19, PRPF3, PRPF31, PRPF40A, PRPF6, PRPF8, PRPS1, PRPS2, PRPSAP1, PRPSAP2, PSD4, PSIP1, PSMA1, PSMA2, PSMA3, PSMA4, PSMA5, PSMA6, PSMA7, PSMB1, PSMB10, PSMB2, PSMB3, PSMB4, PSMB5, PSMB6, PSMB7, PSMB8, PSMB9, PSMC1, PSMC2, PSMC4, PSMC5, PSMC6, PSMD1, PSMD11, PSMD12, PSMD14, PSMD2, PSMD3, PSMD6, PSMD7, PSMD8, PSME1, PSME2, PSME3, PSMF1, PSPC1, PSTPIP1, PSTPIP2, PTBP3, PTGES3, PTGR1, PTGS1, PTK2B, PTPA, PTPN6, PTPN7, PTPN9, PTPRCAP, PTRHD1, PUF60, PURA, PXN, PZP, QSOX1, RAB11FIP1, RAB24, RAB27B, RAB2A, RAB32, RAB33B, RAB3GAP1, RAB3GAP2, RAB44, RAB6A, RAB6D, RABGAP1, RABGAP1L, RABL3, RABL6, RACK1, RAD21, RAD23A, RAD23B, RALA, RALB, RALGAPB, RALY, RALYL, RANBP1, RANBP2, RANBP9, RANGAP1, RAP1A, RAP1B, RAP1GAP2, RAP1GDS1, RAPGEF6, RARS1, RASA2, RASAL3, RASGRP2, RASGRP4, RASSF2, RASSF5, RAVER1, RBBP4, RBBP5, RBBP7, RBM12, RBM14, RBM25, RBM26, RBM39, RBM4, RBM8A, RBP4, RBPJ, RBX1, RCC2, RCN3, RCSD1, RDH11, RDX, RECQL, REEP5, REL, RELA, REPS2, RETN, RFC4, RGN, RGPD3, RGS14, RGS18, RHAG, RHD, RHEB, RHOA, RHOT1, RIN3, RIPK1, RIPOR2, RMDN1, RNASEL, RNF149, RNF20, RNF213, RNF40, RNPEP, RNPS1, RO60, ROCK1, ROCK2, RPA1, RPA2, RPIA, RPL12, RPL17, RPL18A, RPL19, RPL21, RPL23A, RPL26, RPL32, RPL34, RPL35, RPL5, RPL6, RPRD1B, RPS10, RPS10-NUDT3, RPS11, RPS14, RPS15, RPS16, RPS19, RPS23, RPS26, RPS28, RPS3A, RPS6KA1, RPS6KA3, RPS6KA5, RPS7, RPSA2, RRAGA, RRAGC, RRBP1, RSAD2, RSU1, RTCB, RTRAF, RUFY1, RUVBL2, RWDD1, S100A10, S100A4, S100A6, S100A7, S100A8, S100A9, S100P, S1PR4, SAMHD1, SAMM50, SAP18, SARNP, SARS2, SART3, SASH1, SASH3, SCAMP2, SCAMP3, SCAMP4, SCARB2, SCFD1, SCRN1, SDF4, SDHA, SDHB, SDHC, SEC11A, SEC13, SEC16A, SEC22B, SEC23A, SEC23IP, SEC31A, SEC61G, SEH1L, SEL1L, SELENBP1, SELENOT, SELL, SELP, SEMA4A, SEMA4D, SEMG1, SEMG2, SEPTIN11, SEPTIN2, SEPTIN6, SEPTIN7, SEPTIN9, SERINC1, SERPINA1, SERPINA3, SERPINA7, SERPINB8, SERPINB9, SERPINC1, SERPINE1, SERPINF1, SERPINF2, SERPING1, SF1, SF3A1, SF3A2, SF3A3, SF3B1, SF3B2, SF3B3, SF3B4, SF3B5, SFPQ, SFXN3, SH3GL1, SH3GLB1, SH3GLB2, SH3KBP1, SHBG, SHMT2, SIGIRR, SIGLEC10, SIGLEC14, SIGLEC5, SIGLEC7, SIGMAR1, SIN3A, SIRPB1, SIRPB2, SIRT2, SIRT5, SKAP2, SKIC8, SLC12A6, SLC15A4, SLC25A1, SLC25A13, SLC25A20, SLC25A24, SLC25A3, SLC25A40, SLC25A5, SLC25A6, SLC27A2, SLC27A4, SLC29A1, SLC2A5, SLC35A4, SLC36A1, SLC37A4, SLC3A2, SLC44A1, SLC4A1, SLC4A1AP, SLC4A2, SLC75A1, SLIRP, SLMAP, SMAD2, SMARCA2, SMARCA5, SMARCB1, SMARCC2, SMARCD2, SMARCE1, SMC1A, SMC2, SMC3, SNAPIN, SND1, SNF8, SNRNP200, SNRNP40, SNRNP70, SNRPA, SNRPA1, SNRPB2, SNRPC, SNRPD1, SNRPD2, SNRPD3, SNRPE, SNRPF, SNU13, SNX1, SNX18, SNX27, SNX3, SNX6, SOD1, SOWAHD, SP2, SPAG9, SPARCL1, SPART, SPCS2, SPG21, SPI1, SPNS1, SPP1, SPPL2A, SPRYD4, SPTAN1, SPTB, SPTBN1, SPTLC1, SQOR, SQSTM1, SRGAP2, SRP68, SRPK1, SRPK2, SRPRA, SRRM1, SRRT, SRSF1, SRSF4, SRSF9, SSB, SSRP1, ST13, ST3GAL3, ST8SIA4, STAG1, STAG2, STAM2, STARD3NL, STAT1, STAT3, STAT5B, STAT6, STEAP3, STEAP4, STIP1, STK10, STK24, STK26, STK38, STK4, STOML2, STRIP1, STRN3, STT3A, STX11, STX3, STX4, STXBP2, STXBP3, STXBP5, SUCLA2, SUCLG1, SUCLG2, SULF2, SULT1A1, SULT1B1, SULT1E1, SUMF2, SUMO2, SUMO3, SUPT16H, SUPT5H, SYMPK, SYNE1, SYNE2, SYNE3, SYNGR1, SYTL1, TACC3, TAF15, TAOK1, TAOK3, TARDBP, TARS1, TAX1BP1, TBC1D1, TBC1D10C, TBC1D15, TBC1D2B, TBK1, TCERG1, TFAM, TFRC, TGFBI, TGFBRAP1, TGOLN2, THBS1, THBS4, THEMIS2, THOC6, THRAP3, THUMPD1, TIA1, TIMM10, TIMM44, TIMP1, TIPRL, TK2, TKFC, TLR1, TM9SF2, TM9SF4, TMBIM6, TMC6, TMC8, TMCC3, TMED3, TMED4, TMED9, TMEM106B, TMEM109, TMEM11, TMEM123, TMEM160, TMEM167A, TMEM245, TMEM38B, TMEM63A, TMEM70, TMOD1, TMOD3, TMT1A, TMT1B, TMX3, TNFAIP6, TNFAIP8, TNFSF10, TNFSF14, TNPO1, TNPO2, TNPO3, TOMM40, TOMM70, TOR1A, TOR1B, TOR4A, TPD52L2, TPM1, TPM2, TPM3, TPM4, TPP1, TPP2, TPRG1L, TRA2A, TRA2B, TRABD, TRAF2, TRAF3IP3, TRAFD1, TRAPPC1, TRAPPC3, TRAPPC5, TRAPPC8, TREML1, TRIM21, TRIM25, TRIM28, TRIM58, TRIOBP, TRIP12, TRIQK, TRPM2, TRPV2, TSC22D4, TSFM, TSG101, TSLIG3B, TSNAX, TSPAN14, TSPO, TST, TTC8, TTLL12, TTPAL, TUBA1A, TUBA1B, TUBA1C, TUBA4A, TUBA8, TUBAL3, TUBB, TUBB1, TUBB2A, TUBB4B, TUBG1, TUBGCP2, TUFM, TWF2, TXN, TXNDC5, TXNL1, TXNRD1, TYMP, U2AF1, U2AF2, U2SURP, UBA1, UBA6, UBASH3B, UBE2H, UBE2I, UBE2K, UBE2N, UBE2O, UBE2V1, UBE2V2, UBE2Z, UBL3, UBR4, UBTF, UFD1, UFL1, UGCG, UGDH, UGP2, UMAD1, UNC13D, UNC45A, UPF1, UQCR10, UQCRB, UQCRC1, UQCRC2, USO1, USP14, USP15, USP24, USP39, USP47, USP5, USP7, USP9X, VAMP3, VAPA, VARS1, VASP, VAV1, VAV3, VCP, VIM, VIPAS39, VPS11, VPS13A, VPS13C, VPS16, VPS18, VPS25, VPS26B, VPS29, VPS33A, VPS33B, VPS35, VPS35L, VPS37B, VPS39, VPS41, VPS4A, VPS4B, VRK1, VSIR, VTA1, VTI1B, VTN, WARS1, WASHC4, WASHC5, WBP11, WDR11, WDR26, WDR37, WDR44, WDR5, WDR77, WDR91, WIPF1, WNK1, WTAP, XPO1, XPO7, XRCC5, XRCC6, XRN2, YARS1, YIF1B, YIPF5, YWHAB, YWHAZ, ZC3H11A, ZDHHC18, ZFR, ZMPSTE24, ZNF22, ZNF638, ZNF787, ZW10, ZYX, ZZEF1

Column: 10753_2025_2305_MOESM2_ESM.xlsx-Supplementary_Table_12-Supplementary_Table_12_Common_DEGs_identified_in_both_primed_inflammatory_neutrophils_and_proteomic_profiles
Genes (95): ACTN1, AKAP13, ARHGAP26, ARHGAP9, ARHGDIB, ARPC5, ASAH1, CD14, COX6B1, CST3, CYTH4, DDX17, DDX3X, DNAJA1, DOCK8, EIF4G2, ERGIC1, FAM120A, FAU, FCER1G, FFAR2, FGL2, FKBP8, FTH1, GABARAPL2, GAPDH, GLIPR2, GNG5, HCLS1, HEBP2, HLA-A, HNRNPA2B1, IDS, IFI16, IFITM1, IQGAP1, JAK1, LSP1, LST1, LYST, MARCKS, MBNL1, MEGF9, MME, MNDA, MYL12A, NDUFB1, NOP10, NUMB, OSBPL8, OSTF1, PABPC1, PLAUR, PLXNC1, PSMB9, PSME1, PTBP3, PTPN6, RAD21, RASSF2, RBPJ, ROCK1, RPL19, RPL21, RPS11, RPS14, RPS26, S100A4, S100A6, S100A8, S100A9, S100P, SERPINA1, SF1, SF3B1, SH3GLB1, SKAP2, SLC12A6, SPI1, ST8SIA4, STAT3, STK4, TAX1BP1, TMBIM6, TPM3, TSPO, TUBA1A, TXN, TYMP, VAPA, VASP, WIPF1, XRCC5, YWHAB, YWHAZ

Column: 10753_2025_2305_MOESM2_ESM.xlsx-Supplementary_Table_13-Supplementary_Table_13_Common_DEGs_identified_in_both_Inflammatory_neutrophils_and_proteomic_profiles
Genes (79): ACAP2, ACTN1, ADAR, ADGRE2, ANP32A, ARHGAP9, ARHGDIB, ARPC5, ATP2B1, BASP1, CCNDBP1, CD14, CD37, CD55, CDA, CNN2, CNPY3, CST3, CYTH4, DDX3X, DENND3, DNAJA1, DOCK8, EVI2B, FCER1G, FFAR2, FKBP8, GABARAPL2, GNG5, HCLS1, HLA-A, HNRNPA2B1, HSD17B11, HSP90AA1, IDS, IFI16, IFITM1, IFITM2, IQGAP1, JAML, LST1, MARCKS, MSN, MX2, NADK, OSBPL8, P2RY13, PAK2, PILRA, PLAUR, PLXNC1, PPP2R5A, PPT1, PSMB3, PSME1, PTBP3, RAB11FIP1, RASSF2, RBM39, RBPJ, RHOA, S100A4, S100A9, S100P, SELL, SERPINA1, SH3GLB1, SLC12A6, SPI1, STAT3, STK4, TGOLN2, TIMP1, TMBIM6, TNFSF10, TPM3, TUBA1A, VAPA, ZDHHC18

Column: 10753_2025_2305_MOESM2_ESM.xlsx-Supplementary_Table_14-Supplementary_Table_14_Common_DEGs_identified_in_both_IFN-α_responsive_neutrophils_and_proteomic_profiles
Genes (72): ANP32A, ARHGAP26, ARHGDIB, ARPC5, ATP2B1, BASP1, CD37, CD46, CD55, COX6B1, CST3, DDX3X, DNAJA1, DOCK8, EVI2B, FCER1G, FFAR2, FGR, FKBP8, FTH1, GAPDH, GLIPR2, GNG5, GRB2, HEBP2, IFI16, IFIT1, IFITM1, IFITM2, IGF2R, IQGAP1, MARCKS, MX2, MYL12A, NADK, NCF2, NDUFB1, NOP10, PAK2, PILRA, PLEK, PPT1, PSMB3, PSME1, PXN, RASSF2, RBM39, RPL19, RPS11, RPS28, S100A4, S100A6, S100A8, S100A9, S100P, SAMHD1, SERPINA1, SF1, SH3GLB1, SKAP2, SLC12A6, SPAG9, SPI1, STEAP4, TGOLN2, TNFAIP6, TPM3, TXN, TYMP, VAPA, ZDHHC18, ZYX

Column: 10753_2025_2305_MOESM2_ESM.xlsx-Supplementary_Table_15-Supplementary_Table_15_Common_DEGs_identified_in_both_ROS_responsive_neutrophils_and_proteomic_profiles
Genes (561): ABHD17A, ACADM, ACAP1, ACBD3, ACIN1, ACO2, ACP1, ACSS1, ADH5, ADSL, AHNAK, AKAP13, AKAP17A, AKAP8L, AKR7A2, ALDH9A1, ANKRD44, ANP32A, ANP32B, ANP32E, ANXA2, AP1S2, AP2M1, AP2S1, APBB1IP, APH1A, APPL1, APRT, ARF3, ARHGAP15, ARHGAP30, ARHGAP4, ARHGDIA, ARHGDIB, ARHGEF1, ARL1, ARL6IP5, ARPC5L, ATM, ATP1B3, ATP2B1, ATP6V1F, BABAM1, BACH1, BANF1, BASP1, BCAS2, BCL7C, BCLAF1, BST2, BUB3, BZW1, C11orf58, C1orf162, CACYBP, CALR, CAMK2G, CAPN2, CAPZB, CAST, CBX3, CCDC91, CCM2, CCT6A, CCZ1, CD37, CD48, CD99, CDA, CDC37, CDK11B, CIB1, CLINT1, CLPP, CLTA, CLTB, CMPK1, COA6, COPE, COPS5, COPS6, COPS8, COPZ1, CORO1B, COX17, COX6B1, COX7A2L, CPSF6, CSDE1, CSNK2B, CTBP1, CTNNBL1, CTSD, CUL5, CYC1, CYCS, CYFIP2, DCTN2, DCXR, DDB1, DDX1, DDX19B, DDX46, DDX50, DDX6, DEF6, DEK, DGKA, DHX9, DIAPH1, DKC1, DNAJA1, DNAJA2, DNAJB1, DNAJB6, DPM3, DPP7, DRAP1, DSTN, DUT, DYNC1H1, DYNC1I2, ECH1, ECHS1, ECI1, EEF1B2, EEF1G, EIF2S1, EIF2S2, EIF2S3, EIF3A, EIF3B, EIF3D, EIF3E, EIF3I, EIF3J, EIF4A1, EIF4A2, EIF4A3, EIF4B, EIF5, EIF5A, EIF5B, EIF6, ELAVL1, EMB, EMC7, EML4, ERGIC3, ERO1A, ERP44, ESD, ESYT1, ETF1, ETFA, ETFB, ETHE1, EVI2B, EXOC4, EZR, FAM107B, FARSA, FAU, FBL, FCER1G, FCGR2A, FDPS, FFAR2, FGL2, FKBP5, FLNA, FPR1, FRYL, FTH1, G3BP1, GAPDH, GHITM, GIMAP4, GLG1, GLUD1, GNPAT, GOLGA7, GSPT1, GSTO1, GUK1, HADHA, HINT2, HLA-A, HLA-F, HMOX2, HNRNPA0, HNRNPA2B1, HNRNPA3, HNRNPD, HNRNPDL, HNRNPF, HNRNPK, HNRNPL, HNRNPM, HNRNPU, HNRNPUL1, HPRT1, HSD17B10, HSP90AA1, HSP90AB1, HSPD1, HSPE1, IARS2, IDH2, IFI16, IFIT3, IFITM2, IL16, ILF2, ILF3, IMMT, ISG15, ITFG1, ITM2B, KGD4, KIF2A, LAMTOR1, LAMTOR5, LCP2, LNPEP, LPIN2, LSM2, LSM3, LSM4, LSM6, LSM8, LST1, LUC7L2, LYN, LYPLA1, LYST, M6PR, MANF, MAP2K2, MAP4K4, MBD2, MBNL1, MCTS1, MDH2, MEGF9, METAP2, MGST3, MIEN1, MIER1, MLEC, MME, MNDA, MTDH, MYDGF, MYL12A, MYO9B, N4BP1, NAA10, NAMPT, NAP1L1, NAP1L4, NCF2, NDUFA10, NDUFA11, NDUFA12, NDUFA5, NDUFA6, NDUFA9, NDUFB1, NDUFB11, NDUFB4, NDUFB5, NDUFB8, NDUFB9, NDUFC2, NDUFS2, NDUFS5, NDUFS7, NDUFS8, NDUFV1, NENF, NFKB1, NFKB2, NHLRC3, NMI, NONO, NOP10, NOP56, NOP58, NPC2, NPM1, NRBF2, NRBP1, NRDC, NUCB2, NUCKS1, NUCLEOLIN, NUDC, NUDT21, NUDT4, NUP210, NUP62, OAS2, OLA1, OSTM1, OTUB1, OXR1, P2RY13, P4HB, PA2G4, PABPC1, PABPC4, PAFAH1B1, PARK7, PARP10, PBDC1, PBXIP1, PCNA, PDCD10, PDCD4, PDCD6, PDIA4, PDLIM7, PDS5A, PEBP1, PFDN1, PFDN2, PFDN6, PFKL, PGLS, PICALM, PKN1, PLEC, PLEK, PMPCB, PNN, POLR2E, POLR2H, POLR2J3, PPA1, PPM1G, PPP1CB, PPP1R11, PPP1R12A, PPP2R1A, PPP6R1, PPP6R3, PRDX1, PRDX3, PRKCA, PRKCB, PRKD2, PRPF31, PRPF8, PRPS1, PSIP1, PSMA1, PSMA2, PSMA3, PSMA5, PSMA7, PSMB1, PSMB2, PSMB3, PSMB4, PSMB6, PSMB7, PSMB8, PSMB9, PSMC4, PSMC5, PSMD2, PSMD7, PSMD8, PSME1, PSME2, PTGES3, PTPN7, PTRHD1, PUF60, PURA, PXN, RAB11FIP1, RAB3GAP2, RAD23A, RANBP1, RANBP2, RAP1B, RASSF2, RBBP7, RBM39, RBM4, RBM8A, RBX1, RCSD1, RDH11, RECQL, RELA, RGS14, RGS18, RHEB, RNF149, RNPS1, RPA1, RPA2, RPL12, RPL17, RPL18A, RPL19, RPL21, RPL23A, RPL26, RPL32, RPL34, RPL35, RPL5, RPL6, RPS10, RPS11, RPS14, RPS15, RPS16, RPS19, RPS23, RPS26, RPS28, RPS3A, RPS7, RRAGA, RWDD1, S100A10, S100A8, S100A9, S100P, S1PR4, SAMHD1, SCAMP2, SDF4, SDHA, SDHC, SEC11A, SEC13, SEC31A, SEC61G, SERPINA1, SF3A1, SF3A2, SF3B2, SF3B5, SFPQ, SIGIRR, SLC25A3, SLC25A5, SLC25A6, SLC3A2, SLIRP, SMARCA2, SMARCA5, SMARCC2, SMARCE1, SMC1A, SMC3, SND1, SNF8, SNRNP40, SNRNP70, SNRPA, SNRPB2, SNRPC, SNRPD1, SNRPD2, SNRPD3, SNRPE, SNRPF, SNU13, SNX3, SOD1, SPCS2, SPI1, SPTAN1, SQSTM1, SRPRA, SRRM1, SRSF1, SRSF9, SSB, SSRP1, ST13, STAT5B, STEAP4, STIP1, STK24, STK38, STOML2, STX3, SUCLG1, SUCLG2, SUMF2, SUMO2, SUPT5H, SYNE1, SYNE2, SYTL1, TACC3, TAF15, TAOK3, TARDBP, TAX1BP1, TBC1D10C, TFAM, THUMPD1, TIMM10, TIMP1, TMC6, TMED4, TMED9, TMEM109, TMEM123, TMEM160, TMEM63A, TNFAIP8, TOMM40, TPP2, TRA2B, TRAF3IP3, TRAPPC1, TSC22D4, TSFM, TSNAX, TSPO, TUBA1A, TUBB, TUBB4B, TUBGCP2, TUFM, TXNL1, U2SURP, UBE2I, UBE2N, UBE2V2, UBTF, UFL1, UGP2, UQCRB, UQCRC2, USP14, USP15, USP47, VAPA, VCP, VIM, VPS13C, VPS29, VPS35, WBP11, XRCC5, XRCC6, XRN2, ZNF22, ZNF638, ZZEF1
